Source: Rummagene, which extracts columns of genes from supplementary tables. Genes are given as human symbols even where the study used another organism, and not in the table's order.

Genes (22): P4HB CORO1A FLNA CTSD CAPG ZYX RAC2 TUBB4B LASP1 HNRNPM HNRNPH1 FN1 S100A8 CAT TALDO1 LDHB HSPD1 H4C1 ACTR2 EEF1A1 TKT HSPE1
Column: 12964_2025_Article_2345.nxml-Table_1-Gene_symbol

Paper: PMC12255060
